Source: Rummagene, which extracts columns of genes from supplementary tables. Genes are given as human symbols even where the study used another organism, and not in the table's order.

Genes (84): AKAP7 ARHGAP1 ASPSCR1 ATP5F1D BCLAF1 BNIP2 BTBD10 CAB39 CCPG1 CD58 CIAO2A CKS2 COMMD10 COP1 CRBN CXXC1 DCP2 DCUN1D5 DDX3X DDX56 DENND1C DFFA DMAP1 DOCK11 EML3 FBXO33 FHIP2A FOXN2 GCA GMPPA GNAI3 GNG10 GPI GSKIP HAUS7 HIGD1A HSPA14 IDH3G IKBKE JAK2 MCEE NDUFV1 NSMCE4A PAN3 PCNX3 PEX2 PNRC2 PPM1B PRKAA1 PSMD10 RAB21 RAB5A RANGAP1 RB1CC1 REEP5 RESF1 RGS18 RPL9 RPS29 SLC30A9 SLC35A1 SLC5A6 SLMAP SNRK SNRPA SPOUT1 SRGN ST8SIA4 SUPT5H TBK1 TMEM167B TNPO2 TP53INP1 TRIM26 TRIM28 VAMP7 VCPIP1 VPS4B YPEL5 ZDHHC17 ZFAND6 ZMPSTE24 ZNF22 ZNF277
Column: DataSheet1.CSV--CTL
Caption: Click here for additional data file

Genes (41): ADAM8 ARID3A ATP6V0B BEST1 CHST15 CSF3R CSNK1D DENND3 DYSF ELL FAM53C FLOT2 FRAT1 GAB2 IGF2R IQSEC1 ITPRIP LILRB3 MANSC1 MTMR3 NCF4 NLRP12 NOTCH1 PACSIN2 PFKFB4 PGD PHC2 PILRA PLPPR2 RASGRP4 RBM23 RERE SLC11A1 SLC16A3 SLCO3A1 SSH2 STK40 TALDO1 TSEN34 ULK1 XPO6
Column: DataSheet1.CSV--AD
Caption: Click here for additional data file

Genes (51): AIF1 ARPC3 ATP5MF ATP6V1E1 CALM2 CDC26 CETN2 CKLF CLC CMTM2 CNBP CREBRF DEK FCER1A FGL2 GMFG GNL2 HDDC2 HELZ2 HK3 HMGB2 ITGAM LDHB LPAR2 MMP9 MYL6 NACA NBEAL2 NOP10 PGGHG RBX1 RGS2 RPL36AL RPL5 RPS20 RPS27A RTRAF RYBP S100A12 S100P SHKBP1 SOD1 SSBP1 SYF2 TEX30 TXNDC12 UFC1 UQCRHL VAMP8 VPS9D1 ZMAT2
Column: DataSheet1.CSV--DEGs
Caption: Click here for additional data file

Genes (107): ABCE1 ACADM ACTR10 ACTR6 ANAPC10 APIP ATP5MG ATP5MJ BRIX1 CCDC59 CCDC90B CCT2 CETN3 CISD1 CKS1B CLNS1A COMMD8 COPS4 COQ5 CWC27 CWF19L2 DCTN6 DPH5 DPY30 DYNLT2B DYNLT3 EEF1E1 EIF2A ELOC EMG1 FXR1 GEMIN6 GGPS1 GNL3 GPBP1 GTF2F2 IAH1 LSM5 LSM7 LYRM2 MED7 MITD1 MPHOSPH10 MRFAP1L1 MRPL21 MRPL3 MRPL32 MRPL35 MRPL36 MRPL39 MRPL40 MRPL50 MRPS21 MRPS23 MRPS28 MRPS31 MRPS33 NAA20 NAE1 NDUFAF2 NFU1 NGDN NME1 NUP37 PDCD10 PIGF PIK3CD PLRG1 POLE4 PPIL3 PRICKLE4 PSMA2 PSMC6 PTRH2 RARS1 RDH14 RIOK2 RPAP3 RPL34 RPL41 SAR1B SH2D1A SIPA1 SMIM19 SUB1 TBC1D15 TCEAL8 THOC7 TMBIM4 TMEM126B TMEM60 TMEM97 TOMM5 TRAT1 UBE2E1 UBE2V2 UBE3A UCHL3 UPF3B USP16 ZC3H15 ZCCHC17 ZCCHC7 ZNF302 ZNF816 ZNHIT3 ZSWIM8
Column: DataSheet1.CSV--CTL_AD
Caption: Click here for additional data file

Genes (9): ATP5F1C CD52 LAMTOR3 LY96 RPL27 RPS3A RSL24D1 TPT1 VBP1
Column: DataSheet1.CSV--CTL_DEGs
Caption: Click here for additional data file

Genes (131): ACAT1 ANAPC13 ANXA1 ASNSD1 ATP5ME ATP5PB ATP5PF ATP5PO ATP6V1D ATP6V1G1 BEX2 CASP1 CD3D CEBPZ CFAP68 CHMP5 CMC2 COMMD3 COMMD6 COPS5 COX16 COX17 COX7A2 COX7B COX7C COXFA4 CWC15 DBI DNAJA1 DNAJC8 DPM1 EEF1B2 EIF3E ENY2 ERH GIMAP7 GTF2B GTF2H5 GZMA H2AZ1 HINT1 HSP90AA1 HSPE1 IFT25 IGBP1 KLRB1 LARP7 LSM1 LSM3 MAGOH MBD6 MDH1 METAP2 METTL5 MRPL22 MRPL33 MRPL51 MRPS18C MRPS22 MYL12B NDUFA1 NDUFB2 NDUFB3 NDUFS4 NDUFS5 NIFK NSA2 OARD1 PCMT1 PFDN5 POLR3GL PPA1 PPIAL4A PPIG PRDX1 PSMA3 PSMA4 PSMA6 PSMB1 PSMC2 RPA3 RPAIN RPF2 RPL11 RPL17 RPL21 RPL23 RPL24 RPL26 RPL26L1 RPL30 RPL31 RPL35 RPL35A RPL39 RPL4 RPL6 RPL7 RPS17 RPS24 RPS25 RPS27 RPS27L RWDD1 S100A8 SARNP SEC11A SF3B6 SLIRP SLU7 SNRPB2 SNRPD2 SNRPG SNX2 SRP14 SRP19 SS18L2 SSB TAX1BP1 TBCA TMA7 TMCO1 TMEM126A TOMM7 TXN TXNDC17 TYK2 UQCRH UQCRQ VPS29 WASHC3
Column: DataSheet1.CSV--CTL_AD_DEGs
Caption: Click here for additional data file

Paper: PMC9441688
